Paper: PMC4399556
Source: Rummagene, which extracts columns of genes from supplementary tables. Genes are given as human symbols even where the study used another organism, and not in the table's order.

Column: v1.xml-Table_2-GENE_NAMES
Genes (47): MAD1L1, ELMO1, ZDHHC11, PTPRR, CTNND2, RAB3C, GABBR2, HTR4, PCSK2, NUP107, VPS8, TENM2, CACNA2D3, CDH10, ATL1, SUGCT, WIF1, PPM1H, CPSF6, MSRB3, ATXN1, SAMD4A, SRGAP1, DPYD, GRIP1, LIMA1, MACROD2, COL11A1, GNS, SP4, PTPRT, CCNT1, SDK1, CSMD1, XPOT, PALM2AKAP2, EBF1, TTC28, NCOA2, SPEF2, ALK, TAFA2, COL24A1, IGF2BP3, COL22A1, CDH4, MEIS2
